Paper: PMC12549924
Source: Rummagene, which extracts columns of genes from supplementary tables. Genes are given as human symbols even where the study used another organism, and not in the table's order.

Column: mmc2.docx-2-Gene
Genes (7): FABP4 SLC27A6 SLC27A5 XIRP1 CISH LPA PLIN1
